Paper: PMC11408536
Gene lists read by software from the paper's tables and supplementary files (Rummagene). Names were converted to human gene symbols, whatever the organism studied; row order is not kept.

Column: 11033_2024_Article_9930.nxml-Table_2-Gene
Genes (12): MMP3, MMP9, KIAA1217, COL11A2, COMT, COL11A1, COL9A2, COL1A1, IL6, ADAMTS5, IL18, CILP
